Paper: PMC8922828
Gene lists read by software from the paper's tables and supplementary files (Rummagene). Names were converted to human gene symbols, whatever the organism studied; row order is not kept.

Column: 12891_2022_Article_5205.nxml--Gene
Caption: 2−ΔΔCt method (n = 8 per group). Primer pair sequences are listed in Table **1**  Primer sequences used for the polymerase chain reactionNOX1NOX4IL6SIRT1SIRT6GAPDH
Genes (6): GAPDH, IL6, NOX1, NOX4, SIRT1, SIRT6
